Paper: PMC7654817
Gene lists read by software from the paper's tables and supplementary files (Rummagene). Names were converted to human gene symbols, whatever the organism studied; row order is not kept.

Column: mmc4.xlsx-Positive_Examples-Unnamed_1
Caption: this study. See Tables S1 and S2 for sex risks generated by AwareDX and **Tables S3**  Table S3. Hypotheses and Results for Pharmacogenetic ValidationTab 1: Positive ExamplesTab 2: Pseudo-negative Examples
Genes (11): GSTA1 CBR1 SLCO1B1 CYP3A4 ABCB1 CYP1B1 HMGCR SLC22A1 CYP3A5 CYP2B6 CES1

Column: mmc4.xlsx-Pseudo-Negative_Examples-Yang_et_al
Genes (7): CYP2A6 ADH1B CYP2B6 SLCO1B1 CBR1 ADH1C SLC22A1
